Source: Rummagene, which extracts columns of genes from supplementary tables. Genes are given as human symbols even where the study used another organism, and not in the table's order.

Genes (1848): RBM6 AHNAK2 WIPF3 LARP4B STX7 MTCL2 CROCC NIBAN3 ACTN2 ROCK1 SLC2A13 CCDC136 SULT1A3 CDC42BPA SLC9A4 VPS13A FAM13B POMZP3 ZNF655 HNRNPC POLR2J3 GMPR2 FAM185A PGM2L1 CARD8 RCC2 NUP62 APPBP2 SLC35E2B RGS7 STMN3 ABR KCNIP4 MXI1 TVP23C RBM14-RBM4 PHRF1 MYH14 ZNF121 TMEM45A ZDHHC2 LRRTM4 SNX1 ZNF609 MTDH ZNF638 HP1BP3 KLHL26 UGCG TSC22D1 LONP2 N4BP2L2 MAPT FLOT2 GTF2F1 GLG1 FYN MPRIP SON CIPC ZNF773 CAND1 EIF4A2 IFRD1 SCN1B VSTM2A TXNRD1 PSMD12 NLGN1 AK5 TLDC2 BTBD3 RASA4B HNRNPUL1 STRAP TMEM120A STRBP NFIX STOX2 ZNG1E MARK4 ZNF337 ANKRD36 SSR3 IPMK APP LRRC41 ZNF783 SMC5 ARL4A CA11 PA2G4 METTL2B STX18 MAPK10 POU6F1 TCEA1 ENTPD1 COQ10B C1orf35 ZNF207 GYPB SH3PXD2A ASPA SDCCAG8 PKM RPS23 TAPBP RTN3 ZNF286A DNM1L SMURF2 FBXO15 BEST1 RABL2B PLCB1 ATG16L1 GOLGA8A VHL CCNK GOLGA8S BACE1 DMXL1 NDUFC2-KCTD14 FER IPO13 CLOCK FAM168A HLA-C WNK1 ELF1 LIPA RAPH1 RPL36AL ZNF397 SPATA31G1 IGFBP7 NEFM NCOA6 NSG2 DCAF16 MSANTD4 RGPD3 CASP8AP2 ARL2BP CHTF8 KIF3B L3MBTL2 LSM11 EIF2B5 PTPRS AVL9 S100B ETF1 SLC39A5 SCG3 SNRPD3 TMEM63B HDGFL3 CORO1C TUBB4B PLXNB2 ADGRL3 H3-5 NCS1 CTTN IARS1 SDC3 KIDINS220 CHPT1 ANKRD30BL RBM7 CXADR HIPK3 LPGAT1 SPRYD7 ARHGEF12 TUNAR PCDHA10 PEDS1-UBE2V1 TRPM7 BPTF RXRB IPPK DAPK3 ATP5MC3 SENP6 LPP SBF1 ARL5B RERE ZNF140 SLC25A23 LYRM7 ASCC3 FLNB NFIA DIP2C FOXP1 ZNF28 KCNIP2 JARID2 RPL32 BMP2K MRPS30 MRPL47 SF3A3 LRRC37A KIF3A PHAX HYAL1 METTL6 MAML2 ATP1A2 FBXO21 APOL4 TRAPPC9 STRADB BLTP1 DBT HLA-B FSIP2 MGAT5 PRR4 NPTXR ANKH RILPL1 MED28 PPP2R2B COQ7 C1QL1 ID4 SNRPN NIPBL SBNO1 ZSCAN32 FTH1 TCERG1 CRYM ARHGAP32 PLEKHH1 GATD3 ZSWIM7 LMTK3 RGPD6 FKRP VMA12 BBOF1 KCNH7 TOM1L1 ZNF814 RSKR GSR MZT2B STAM2 CCDC88A FAHD2A IVD GSN FLRT2 SYS1 HPS4 SLC25A27 HLA-E SIRPB1 SORBS1 HDAC5 RNF19A NIPSNAP1 CD68 YIPF4 YES1 TMED10 FAM234B PTPN18 HES4 ETNK1 FBXL2 ARMC8 ANKRD13A ATP5IF1 DOCK1 GOLGA2 TCAF1 TRAK2 UPK3B SLC43A2 DNAJC9 FAM107A ANKS1B MYO6 ARHGEF7 RIMS3 NNT UBE3A YTHDF3 ZNF324B H2AC6 PUM3 DOCK3 GGA2 MORC3 SBDS RANBP9 PPIA HOOK3 FDX1 NECAB1 NTRK2 MDGA2 EPB41L1 SLC25A51 LRRC28 PCDHA4 FLT4 SFMBT2 SLC35A3 FBXO11 SPEN DNAJA1 NALF1 MTPAP SELENOH PPM1B SLC30A6 GPC1 STMN1 OTUD3 CFLAR KCNN2 ESYT2 DCUN1D1 NECAP1 SAMHD1 CRCP SCFD1 GABRB3 PLGLB1 CELF4 RAVER2 FAT3 PNRC1 FAXC FBXO17 UQCRC2 LMF1 CTDSPL KCTD9 RYK COPA RTN1 FAM184B CACNA1E GARRE1 SIK3 CEND1 FRG1 NBPF8 SEMA3C RAB31 CEP78 RBM5 OTUD4 IFT70A PANK3 M6PR TAF1D ZNF445 RNF157 FBXL14 APPL2 IFNGR2 SLC25A3 ZNF107 MYORG CELF2 HRH3 SRGAP2C CDK11B KIF21B FBXO34 RBMS1 NREP SETD3 GRID2 COPS7B GAREM1 PUM2 AP3S2 ANKRD18A TBC1D5 KCNQ2 SIMC1 ARHGAP21 KIF1B PLEKHM3 PCDHA2 CUL7 WBP2NL ZCCHC14 CHFR VEZF1 NUP155 MARCKSL1 POLR2J2 CLN8 RPRD1A MOBP STIMATE-MUSTN1 MDH2 ICMT RORA FUT1 GNAS CDK13 TULP4 ZNF875 SND1 GRK3 NEDD4 CTNNAL1 RALBP1 TCP11L1 TICAM2 UBE2D3 ZNF708 PJA2 CWC27 ZNF439 PHYHIPL SLC30A4-AS1 THRAP3 HSPA5 RIMS2 PTMA ANXA7 RPP14 STAT1 ATXN2 ABLIM1 CCDC126 RASA4 TMEM167A PCDHA8 SGO2 GRM7 OGFR MEF2C COPS2 PIGX SRGAP2 SMAD9 PPP1R12A STX1B DCUN1D2 DOCK4 ISLR2 RAPGEFL1 CEP350 KPNA4 PPP3CC PCF11 NUTM2D CEP250 C5orf63 SQSTM1 MAP4K5 EEF2K RING1 RBL1 GTPBP1 CHST15 RBM8A OSGEPL1 PPP3CB AGGF1 NPTX1 MAP7 TMX2 AKNAD1 XPO4 MRPL50 ADGRL1 EDIL3 TPRG1L RAB1A CCDC6 NOL7 DCAF8 FMO5 RAE1 KCNJ9 CCNG1 TRMT5 GALNT18 WNT5B PABPC1 DST MDM4 C12orf76 RBBP6 ATP9B KLHL12 ATP8A2 DMAC1 RBM48 PTEN ABCC9 PRXL2A HIF1AN ARL10 HLA-F KYAT3 KIAA1328 MICB ADARB2 CACNB4 HTT VPS53 C8orf33 ZCCHC7 GNAQ KCNA1 MXRA7 FSD1L MAFG KCNJ3 SETMAR PLEKHG1 PTN SSR1 THOC7 SLC39A7 TBL1XR1 GIPC2 TENM4 MTA3 THAP12 TBCEL FSTL4 GOLM1 LPXN CRTAC1 DUSP16 MRPS16 CTNNA2 USP4 STAMBPL1 CHKA SIL1 DDI2 PEX6 SLC1A2 SEMA6D AMER2 PCNP PAFAH1B2 C1orf115 COX18 HERC2 RPS16 IL17D GOLGA7B NFX1 CYLD SERF2 IGIP ZC3H6 ELFN2 SLC1A3 NOP53 RBFOX1 FTO CARS1 AMT ZDHHC11 ETFB TRIM69 DDX17 TMEM178A SYT11 STIMATE MBD1 RBL2 TBCB NDUFAF4 AMY2B SEC16A RFPL1 ZMYM4 CCNI PLEC KLHL24 FBXL17 MKRN1 USP6 MIGA2 GOSR1 OPN3 MINK1 RYR2 UNC45B AKR7L NLGN2 RPS3A TTLL7 WDPCP BCL2L14 KANSL1L DFFA ADRB1 ZNG1A ZNF780A CASKIN1 SSBP4 PEX26 WNK2 ANKRD65 GALNT13 PDPR ATL3 METTL2A MKLN1 KCNT1 CIAO2B ARPP21 IRF2BPL ZNF37A PDXDC1 CCDC14 HIGD1A CC2D2B CKMT1A YPEL1 AGPAT4 DCTN4 DHDDS NPC1 SMG5 RCBTB1 XPOT RAB3GAP2 RCC1 WDR6 MRNIP IFT122 H4C12 SLC30A4 PIK3R1 RCN1 FAM135A CHRM3 VAMP4 FRYL PER3 SPG7 ZNF746 TSPAN3 PAICS TBK1 ZNF417 OGA RSRC2 NPEPPS VPS13C PAQR6 SRSF6 TTC21B SPTLC1 PLXND1 EXOC6B BLCAP MATR3 CD59 CREBZF IFI6 LAPTM4A CNP DDX6 RGPD1 BTBD9 MPHOSPH8 SPATA22 CKAP5 WBP4 CXXC5 UBE2R2 KIF5A ABCA5 CD47 ZNF585A ZNF529 UQCRB ZNF141 DCLK1 FAM153A DENR CDH10 VPS13B BMPR2 DNAJC6 DENND5B SARS2 SIRPA CERS6 COMMD4 LIMCH1 UCHL5 APC2 CTBP2 SRP9 ROBO2 WSB1 ZNF440 ZFYVE16 POGZ DNAJB14 NXPE3 GATD1 CYCS TSGA10 MARK3 ACVR2A PRRC2C ZNF710 SPCS3 POLR1A FAABTP CYP46A1 NUDC GPLD1 CNTN1 PRPF8 ZNF219 ZMYND8 PSMA6 LRRC49 ATP6V1C1 TBCCD1 BOK SOD2 ERC1 MTCH2 PIP4K2C DHFR2 TYW1 SHISA9 UBXN2B PILRB NUS1 ANK3 UFM1 CNTNAP3B SPRN SCGB2B2 TNRC6A BRD2 ZNF587B FAM228B RASA1 FARS2 NDUFC2 AFTPH GABBR2 ATP6V1A HYDIN LRP6 TBC1D7 KCTD7 ULK1 MAN1A2 THY1 DDX19A FASTK MAP2K4 FBXO33 ZFR TGOLN2 OLFM2 HNRNPU ZNF335 RTN4 ATP5F1A ZNF718 RFPL2 WDR17 SEL1L RNF138 YARS2 SEPHS1 SNAP23 SIRT7 PCMTD2 CGGBP1 EMB SEMA5A CLASP1 MYADM TMED7-TICAM2 ZNF608 FAM120B ARFGEF3 PIGH KIF27 LIN7C CADPS2 PRORP RPS20 PPP4R2 C19orf25 YWHAZ ABCF1 PRKRA TMBIM4 TMEM165 CABP1 POM121 ANK2 NBPF11 RBBP4 ZNF586 NBPF3 CYB5D2 MNAT1 RAB21 CAND2 MARCKS FMN1 TMCC1 SLC44A1 PCDHA1 C5orf22 RWDD4 GOLGA8B ARHGEF11 LRRC7 ATP2B1 PAIP2B GFOD2 ADAR CCSER1 PDE1A ARHGAP27 TMTC4 THOC5 CALM1 ZBTB10 COG8 FAM193B NRXN1 AAMDC SLC38A6 FOXO3 PHC1 RALYL SCD5 CAMK1D ARL17A AKT3 DUSP8 DLGAP1 BRWD1 ARF3 SLC8A1 SRSF2 MCFD2 ETFA TNPO1 MBTD1 ALMS1 ZNF33A SORCS1 LRP1B CCDC122 BBS2 GPI CENPK BLOC1S6 SMC3 PCDHA7 RUNX1T1 DSE RAMAC OSBPL8 PEA15 DONSON C1orf146 WARS2 CATSPER2 KCNC2 NCALD STK39 PCDHA6 PMS2 USP5 RTF1 ZMAT3 RBSN BRD9 CLP1 AHNAK TIMM13 PLEKHA2 RBAK MAPRE1 ATG12 ACADSB SV2B CDH2 NEDD8-MDP1 CNPPD1 NOVA1 MRPS10 PAK1 GRAMD1A MFSD11 KCNMA1 GDF11 NBPF12 CIC PGAP1 TERF1 ADCYAP1R1 ZFAND1 DNM1 PDAP1 TCF4 ZNF611 GM2A SLC35F5 UBE2D2 UBAP1L LMAN1 CEP72 CEP68 QKI GIPC1 JMY CNTNAP3 RNF115 UBE2K GRIA1 CTNNBIP1 RICTOR SUZ12 CSNK1A1 ZNF248 GATAD2B DENND4A ULK3 SACS EEF1B2 ATM TJP1 SURF4 ODF2L CFAP54 NPIPB4 LUC7L2 RPL37 ZNF493 SLAIN1 RPL7L1 P4HA3 SH3D19 PEG3 OSGEP RABGEF1 BIN1 EIF4A1 SPARCL1 AK4 HADHB ZNF506 CSNK1G3 PDE4B RASSF4 HDGF TMX4 RTL6 PLEKHA1 RBM4 DGCR8 SHANK2 NELL2 OSTC PRKCI SOCS5 TMSB10 FAM133B CTNNA3 ADNP MLLT3 ADAMTSL3 CBX5 PNISR PYROXD1 POLR1E KHDC1 TEAD1 TIMM23 MIMS2 TLK2 UNC5A C2orf72 ZNF468 PHF14 NBPF15 PTPRZ1 SORT1 KBTBD6 MAST3 ACSL6 PTPN1 ZBTB44 SNAPC3 CDH12 RBM14 RGPD5 ZIM2 PEDS1 LSAMP ITGB6 SEC22B PHF10 CRLF3 ZMIZ2 SMG1 SESN1 BDH1 FCF1 SPNS2 INTS4 ARL17B FRK LHX2 SPAG9 TAS2R14 ANKRD36B CELF1 CFAP126 CLCC1 TRIP12 NFIB MAPK9 PVRIG TMEM230 PCDHA11 COA6 HDDC2 TVP23C-CDRT4 PSMA2 SMPD4 R3HDM1 VPS4A ZNF592 PCDH9 ZNF507 MRAS STX6 BIRC6 ZBTB11 GALNT1 PSPC1 PDPK1 HAVCR2 CYRIA TATDN2 SPPL3 ARF6 KPNB1 KSR1 SH3GLB2 GRIA2 PSAP NKAIN2 NCR3LG1 HAPSTR1 LRRC37A3 CADM3 GDI2 RTEL1 NEGR1 DPH7 MAP3K10 SCAMP1 NDUFB5 CHMP3 ANKRD12 IST1 NOMO1 DACT3 DEFB109B TANC2 NRG3 XKR8 TPI1 CACNA1D NEDD4L ATP2C1 FGF12 CSMD1 GATC FGF14 UGT8 WASHC2C NDRG4 GPALPP1 CHORDC1 ELAVL4 IPO7 TATDN3 GIGYF2 OSBPL1A KCNQ3 DBNL KCTD12 UBLCP1 SECISBP2L HOMER2 ZNF880 PABPN1 CHMP2A RPL27 ALPK1 SMAP2 PDE8A PIK3CB IFIT3 BCAT1 POFUT3 RPL15 NCOA1 GFOD1 HMGA1 TTC28 CACNA1A ANXA11 DMGDH MFSD6 ELF2 RSL1D1 PRNP PLCH2 RGPD8 LDHB LRRC37A2 SUDS3 UFD1 CEBPZ GPR155 LMO4 OGDH YWHAB CEP170B ZNF736 CDC27 PRICKLE2 CAMSAP1 AKAP17A NFAT5 ZNF689 NRCAM HDLBP NRXN3 GTPBP6 HES1 DESI1 PKD2 LAPTM4B EHD3 ASPHD2 CDC26 SERHL2 TAF4B NICN1 RIMS1 EAF1 TMT1A MCM4 SMAD2 PRKRIP1 ZNF254 CADM2 SOBP SAMM50 ORC6 LOC107984876 H2AZ2 SPDYE1 AKT2 KAZN RSL24D1 CAMK2B ZNF33B OCIAD1 SDHA KAT2A ERC2 FBXO3 ACTB DSCAML1 ATRNL1 XPO1 TTC3 CMSS1 STAG1 MAP6 CYFIP2 CAP1 TRIO KIAA2013 DTNA BTF3L4 TPD52L2 HGSNAT UQCRQ POLR2E NPIPB11 NFASC CAMK4 ERBB4 RGS11 DAZAP1 BRD3OS STK35 UNC79 ACSL3 TMCO1 TAOK1 LHFPL6 KLC4 PDE4D CHD2 MBNL2 KIF21A EIF4B TM6SF1 HIPK2 R3HDM2 PUM1 EPM2AIP1 SERINC1 GPM6A TAGLN2 FOCAD OPCML ZNF626 CPD CAMTA1 TNRC6B HSP90AB1 RALGAPA1 MFN1 COMT NUP153 PABPC4 MYO3B STARD5 MBOAT2 RGMB ATXN3 SRGAP2B DPY19L2 UBE2H MAP1A CNBP TMED7 PPP4R3B ABHD2 H1-4 PBX1 CDH13 TMEM59 STAU2 ATG10 ACTA2 GALNT2 SNRNP200 PPP2R2A RHOB PARP11 PGAP6 ANKRD36C MYLK B4GALT2 EPHB6 MICU1 ANO5 KCNH1 NUDT16 LITAF IFT88 DUSP3 CHURC1 DIMT1 PHACTR4 WAC PPP1R16B GRIA4 UBC CPSF6 UPK3BL1 CIAPIN1 RFTN1 CCNT1 VTN PPM1F CKMT1B CACNA1B EZH1 SEC31A PLEKHM1 KCTD18 SMARCA4 DICER1 TOMM40 RPLP1 KLC1 EIF2S1 LRRTM1 COG3 SYNC PTP4A2 NUP98 SLC6A7 TRIM61 GSK3B YWHAE RANBP3 FZD3 ZCCHC2 TOMM20 REST BCL2L2-PABPN1 HERPUD2 GRIN1 RRAS2 KDM4C ASTN2 DMTF1 ZNF845 KIF2A FOXO3B STRN TNFRSF21 ME1 SCLT1 DCAF10 PTPRT CRYL1 PLEKHA5 DCAF6 SMARCA5 IL4I1 EEF1D ERVK3-1 ACOX1 CRTC1 SCAF8 PPP2R2C FAM13C RBM39 HRNR ATP5MC1 ADD3 CYRIB HMGN2 PARP6 ESR2 ACOT2 FNBP1 AKAP11 CAMK2D FMC1-LUC7L2 TMEM38A CDS2 SPATA13 NCAM2 DPP10 ZXDC ATMIN PPP1R9A CTNND1 THRA GUCY1A2 NOTCH2 ERCC3 SARM1 MT2A ADGRV1 PGAM5 THBS2 ENDOD1 ANKRD40 PTPRA CRYZ C17orf75 JRK PEF1 CES2 VKORC1L1 CISD2 NSUN5 NUCKS1 DIRAS1 NEFL IFNAR1 KIAA0513 DNAJA2 NBEAL1 ZNF785 ANXA2 SESTD1 ITSN2 PAK2 ZSWIM6 DPY19L1 SLC25A29 MANEAL CSNK2A2 AEBP2 TSPAN31 ISOC2 ARHGDIG MED13L PCDH7 C3orf62 SURF1 ABHD17A WSCD1 GFPT1 TRA2A LNPK EIF4E3 PHC3 DPP6 AGBL5 PTPRD PRODH NKIRAS1 XRN1 ASH1L C3orf49 PRDM4 CLASP2 BLZF1 NBPF9 TENT2 ZNF148 HCN2 PCLO GLS CSPG5 DENND1A STK4 VWA5B2 SFXN5 SNTB2 ANKRD10 C11orf65 SUMO1 MTSS2 EPN2 BRD3 HLA-DPB1 CPEB3 KIAA1958 EDEM3 DNAJC5 COA8 ANKRD17 DGKI EIF4E ATP9A ZNF587 DDX1 HYCC2 ZNF114 RNF4 GTF2I ZNF362 HEXIM1 TRIM2 SLC4A4 GLUL SUMF1 ANKAR SCAMP5 HCRTR1 EXOSC6 TRIM9 SPTAN1 SKP1 POFUT4 SNRNP27 PREP CRY2 SCN3A IQSEC3 CHMP4A CCNI2 ANKFY1 MLLT1 COG6 LSS STAG3 GOLM2 TNFRSF6B LMTK2 ZBTB47 AP1B1 SAV1 GTF2H2C MAD2L1 PTPN11 G3BP1 CREB3 ZYG11B TK2 ACACA UPF3A CD276 NUAK1 CADM1 RBM15 PRUNE2 ACADS ZNF471 VPS29 MACF1 DIP2B CDR2 SDHD MIGA1 FBRSL1 PPP3CA PARP8 DCUN1D3 PHF21A MYO18A MRPL48 SPRED1 ZFP36L1 NNAT SFXN1 ZNF639 LAMTOR3 ZNF91 SLC24A1 BASP1 CDK8 MAGI1 NPIPA8 SERINC4 NSG1 PPIL1 AJAP1 AMFR TRABD2A ELP2 SUN1 NEDD8 ZNF83 SESN3 TAS2R30 EIF4E2 C2CD3 RNPC3 ZNF704 EIF4EBP2 LONRF2 EIF2AK2 ZNF322 CTNND2 RGS7BP INTS1 RBM33 PCM1 AXDND1 PDE4DIP CCPG1 GBP5 FLCN RAB14 SEMA4D FAM110B CCAR1 DLST ENSA BMS1 TRIB2 NBPF10 TSPYL1 PLXNB1 EEF1AKMT2 PCDHA5 KCNQ1 EXOC3 ZNF462 SRCAP ACOT13 EPS15L1 MIPOL1 DGCR6 ZNF317 AP3S1 C13orf42 INO80E MAGI2 DUSP7 PPWD1 SPTBN4 SLC35E1 SEZ6L USP46 RAB11FIP4 CBFA2T2 CCZ1 PSIP1 NPIPA1 ZNF701 DPYSL2 ZSCAN30 ZNG1B RPL24 CSNK2A3 FAM220A ZC3H3 CHL1 REPS1 SLC6A17 HDAC3 MAB21L3 SLC9B1 TYRO3 C19orf12 THAP4 SNAP25 CPEB4 KIAA1143 AIDA RSRC1 SYNE2 SPECC1 LIFR CLSTN1 PSPN TUBGCP2 STUM CNR1 NPIPB5 UHRF2 DARS1 ENAH CCDC24 MXD1 CCDC82 PHTF1 NPAP1 NUP50 GPR37 GCSH RETSAT LRRC37B ZNF106 TM9SF1 RBMXL1 RAB39A TMEM223 TVP23B NRAS SLC2A11 PCCB UBE2V1 NFIC BOD1L1 NBR1 CAB39L CPE SP1 INPP5E ZNF721 LCLAT1 TMEM170A CPNE3 CSNK2A1 MAP1B HMBOX1 YPEL4 ALDH6A1 RB1CC1 ITSN1 GRK4 PGPEP1 GRM2 SGCB SPDYE2B PAQR3 POLK RASL10B SCN1A SNURF TMEM50B SGIP1 SYT15 SCD SDHAF4 GOLGA3 NYAP1 MAP3K7 STRC RGS2 BLTP2 GCC2 PDZD8 SEZ6L2 CAPN14 NCSTN NPIPA7 MYT1L TMEM135 WASL PPME1 IRGQ ADGRB3 PCDHA9 HSD17B4 PRKAR2B FAM86B1 LRRTM3 IGF2R PDCD7 RRP7A INIP OXNAD1 PKP4 GRIK2 HSD17B1 CREBBP TNFAIP1 ACBD7 PCDHA3 DLG2 UNC80 LZIC DUSP22 RRAGD TSPOAP1 CYBRD1 SGTB SUN2 FMNL2 GMFB NFE2L3 PAPOLA ZNF641 FAHD2B PACRGL RBM26 ITPKA MYSM1 TMEM231 TPPP STAT5A GON4L FRY PI4K2B KLF6 GDF9 LETM1 FOXG1 WHAMM KIAA0930 NDUFA10 GNPNAT1 HMGCS1 CNTN2 ATP5F1D ZNF584 ABI2 SAR1A RRP36 RABL2A ERI2 PHKG2 HIRIP3 CADPS REDIC1 ARB2A NBPF1 AMD1 ZNF419 PYGB WDR7 SLC24A2 NOVA2 HAS3 CNTNAP2 SYT1 PPP1R14B SLC45A4 VPS16 PRRC2B POMT1 EDARADD ZFAND5 ZDHHC11B YAF2 CERS4 DSEL PZP C1D IPO5 CHURC1-FNTB CDH22 CCDC144A SELENOT ZNRF2 WDR33 EXOG NPIPB3 PSMB2 AHR ZNF181 FMN2 ATG4B COX20 PINK1 SMIM14 HERC1 GTF2A1 NEK4 NKTR DNAJC16 CBLN2 RAD1 FKBP3 HYOU1 ZFP14 LYPLAL1 COX4I1 PKD1 UBE2M CALM2 VSTM2B PDIA3 CDK11A
Column: NIHMS1534152-supplement-5.xlsx-ASE_HGNC-cx_asd
Caption: control groups providing further confidence in the reproducibility of these results (Fig. 3c and **Supplementary Table 3**)

Genes (2164): EPRS1 FSIP2 FN3K NTRK2 EMC10 LMO4 TMEM223 TCERG1 NECAB1 EXOSC6 ZNF638 NICN1 RAPGEF2 DUSP22 KHDRBS2 WSB1 EZH1 DENND1A ZDHHC11B MAPK9 PCBP2 KCNQ5 PDXK MAF SIRAL2 PLXDC2 YES1 ZMYND8 ZNF433 KAZN STUM LMTK2 ACOT13 SLC2A11 JMJD7-PLA2G4B IVD HP1BP3 SPG7 GALNT2 FAM228B RAB37 DCBLD2 YPEL2 RYK ZNF586 CISD2 ASTN2 FARS2 FRA10AC1 POLR1E CEP72 SDE2 MBP FTH1 ZNF626 ITPRID2 ELF2 ACSL3 ASB1 ANKRD36 LITAF OTUD3 SHTN1 ZSWIM6 DLG1 SCD5 LRRC37A SPTLC1 RBL2 UNC5C MYADM GATD1 ABLIM1 RWDD4 IFNAR1 METTL6 CEP170B RPS23 SSR1 NPIPB5 NDUFAB1 ROBO2 ZNF419 CIAPIN1 FRK SULT1A3 CMBL MRPL50 MYO3B EIF2AK2 PARP6 TMEM63B SAMD4A MARCKSL1 KYAT3 AKAP11 HYDIN CSPG5 CFLAR RRAS2 NKIRAS1 HDAC3 WBP4 CCNI NADK2 CLPX ATP13A4 IFIT3 ERC2 KCNC2 EPS15L1 EIF4G1 EPHB6 TOMM40 NDUFC2-KCTD14 PCDH7 FCF1 ANP32A CROCC NABP2 DNAJC25-GNG10 TMBIM4 FMN1 DPP10 TMCC2 DIPK2A MRO FAM204A TSPAN3 RASA2 ZSCAN30 SFPQ KMT2E PSMD12 MPHOSPH8 EEF1G SRGAP2C EPG5 RBM6 LDB2 ZNF43 BCL2L14 HSP90AB1 XPO4 GRIK2 SETD3 NDRG4 NLK SMIM14 MIPOL1 PKD1 PDE4DIP TLCD4 MARK4 DBT NRG3 FAM20B MAP2K4 PPP2R2A HPCAL1 TYRO3 IFNGR2 ADGRB3 ZC3H3 ZNF641 A2M MT2A SLC6A17 NFASC PLEKHM1 DYNC1I1 MBNL2 CELF4 ZNF562 GMFB EXOC3 RAPGEF4 DMAC1 SNAP23 S100B SECISBP2L SHISAL1 AKAP17A E2F6 ANXA2 FAM86B1 MAPK1IP1L MARCHF2 IPO5 ZNF140 NCAM2 PPFIBP1 CNTN1 PUM2 CD47 IPMK DOK6 DGCR8 CARS1 ATP8A1 NUP88 SEC23B WNK1 EXOC6B CDK11A RNF24 NFX1 KRAS ABI2 CNTNAP3B VSTM2A SCAMP1 MYH14 TXNL4A GPRIN1 GUCY1A1 TMED4 CIPC PPP1CA JMY RAB40B BRD2 SCAMP5 GIPC2 CLDN12 HLA-DPB1 IFITM3 PAFAH1B1 RIMS1 RSL24D1 ANK3 C3orf49 CHL1 ZCCHC14 SERHL2 ADGRV1 AGBL4 PCDHA4 SPARCL1 ZNF814 SGTB FBXO15 ZNF708 CYRIB BOK MCU KPNA4 LSM12 CORO1C ZNF587B GAREM1 OGFR EMC1 SLITRK5 ZNF397 CRTAC1 PTPRD AGBL5 SURF4 STEAP2 TMEM128 RNPS1 RAB22A STAM SPAG9 NBPF20 PCDHA11 SDHD FAM13C INTS1 THRAP3 ZNF578 GTPBP10 NT5DC1 COX18 ZNF317 FRY OGDH MRTFB CSNK1A1 DHFR2 CREBZF SMARCA2 DPY19L2 GIPC1 LIN7C PPP1R9A ADAMTSL3 PDE5A TLK2 THEM5 SPRED1 RCC2 CGGBP1 PEX5L WAC PYROXD1 PRKCI ADRB1 SCN1B H2AC6 SLC39A5 BASP1 ATG10 TFRC CLOCK HSPA4L AP3S2 IFT70A BSN NOM1 LPP AMIGO1 NUDC PEX26 AGRN MAP4K4 DDX1 NEDD8-MDP1 DPP6 RABEP1 BEST1 TENM2 CADPS CLDN11 SKP1 PLCL1 PPP1R14B CCDC88A NOVA2 ATMIN GGA2 DCTN4 PLXNB1 SUZ12 REV3L CPNE3 RPS16 SCN1A TMEM230 RNF175 SEMA4D ZNF710 ZRANB1 LRFN5 GPR155 NIT1 ATP1A2 L3MBTL2 CCDC136 XPOT SPNS2 PYGB DST CYRIA FAM120A MED13L CDK13 SEC16A STAT1 NOL7 EIF4B RFPL2 METTL2A CDC42BPA INIP KCNJ9 TMEM120B SCAF8 SERINC1 NLGN1 FAM184B CHMP2A HAPSTR1 MAN1A2 FAM110B ZNF507 TMEM167A RCC1 WBP2NL CBX5 SBF1 KLHL12 PPME1 FAM133B LAMTOR3 ZNF705A UBXN2B WASHC1 ZNF420 GRIN1 PLEKHA6 CALU RRP36 CKMT1A RBM4 FOXO3 CD276 ZNF776 SLC24A1 MACF1 HOOK3 TTC3 LRRC58 PTPN4 AGO4 SPTBN4 BLCAP RNF138 NOMO1 CRLF3 METTL2B SLAIN1 TAF10 ATP8A2 AKR7L PPP2R2C AKNAD1 FBXO17 STAG1 PTPRZ1 ZYG11B LRRFIP1 GCC2 CHORDC1 GADD45B RBM39 TNFAIP1 H1-4 RPL27 SEMA6D SFMBT2 LPXN CAMK4 ZNF286A EIF4A1 ARHGDIG UQCRB STRADB REST GPALPP1 PTP4A2 MKRN1 MYLK ZDHHC2 ZCCHC24 ANKRD28 PIP4K2A SPDYE1 CCDC122 RASA4B SRP9 TTC33 CHURC1 TUNAR HNRNPL GM2A RPL7L1 CABP1 DLST ENC1 ITPR2 STYXL1 SQSTM1 SLC24A2 GOLGA3 SERF1B ROCK1 ADD3 ATP9A PCNX2 RAD1 RERE DPY19L1 EDIL3 ERCC3 CACNA1C BRD3OS STAG3 KCNV1 JOSD1 SLC25A51 PABPN1 FDX1 PRR4 MGAT5 CATSPER2 ZNF181 DPY19L4 AK5 PANK3 RPL32 ARF3 TPD52L2 TSC22D1 TMTC4 PKP4 ZNF107 PER3 C11orf65 LSS RTN4 YPEL1 TCP11L1 PTPRS PTPRA RALBP1 PILRB CENATAC TMEM165 HAVCR2 ZNG1A GRIA2 LRRC49 POM121 VSTM2B HLA-B ZNF394 WDR20 MTCH2 DDX6 MFSD6 WSCD1 ITSN1 ACOX1 HIGD1A DOCK4 TAS2R30 ZSCAN32 RILPL1 SPRN SPTAN1 ANKRD24 C2orf42 GTF2F1 NUDT16 NCS1 ABHD6 PHAX UCHL5 ME1 RBL1 DMTF1 EPB41L1 SUDS3 RRAGD SFXN1 ZNF28 LIPA FGFR1OP2 KCNH1 CRY2 SYNJ2 CD226 AKT2 MTCL2 RBM4B PLEKHM3 KLC1 HSP90AA1 PSPC1 NXPE3 ID4 ZIM2 ABI1 SMC3 RAE1 TAOK1 TBCB ULK1 CEP97 PGM2L1 USP5 SCGB2B2 RORA ATRNL1 ZBTB10 GTPBP6 SLC43A2 OLFM2 ZXDC RGS11 PLA2G4B NKAIN2 ADGRL3 SEPTIN7 MTMR10 DNAJC25 ITPK1 FGF12 YPEL5 ZNF337 NOTCH2 PPP1R16B AJAP1 PRRC2C KCNN2 STMN1 ANKRD40 RGS7 CPT1A KIF27 ATP5IF1 RETREG1 KIAA1328 TMEM108 ZFP14 RBM14 ZNF471 NAP1L1 CBFA2T2 RAB3C RUNX1T1 CLASP1 PDCD7 SESN1 C1D CDK8 PDE4B ANKS1B PPP1R3E NTM PREX2 THOC5 PGD NRIP1 EIF4A2 RGS7BP SMC5 BAZ1B TMEM11 DSE LONRF2 PDAP1 TIA1 NEK4 GPATCH2L KIF3A DIP2C GPLD1 CUTC SPRYD7 SEZ6L P4HA3 PTPN1 RBM26 BIRC6 CDH22 TNFRSF21 KIAA0930 UBAC2 STX1B CIC IRGQ SPDYE12 MAP7 KCTD7 PCDHA9 CLSTN1 PLEKHA5 CIAO2B MSTO1 RTN3 BACE1 FAM220A SRSF2 YPEL4 PGM3 MRPL19 CREB3 PRDM4 NSG2 COX20 GNAQ NSD3 PLEKHH1 CAMK1D SNAP25 SHPRH DNAJC9 TAPBP SP1 UGT8 SPCS3 KCNIP4 ETFRF1 GOLM2 ENTPD1 PABPC1 MOBP TPPP TVP23C NUAK1 CAMK2D INTS3 SARNP EXOG IGFBP7 RBM14-RBM4 ATP9B GABRB1 POFUT4 PFN4 BMS1 PPP3CB HRNR BZW1 ATP2C1 AGAP1 NUCKS1 VMA12 RHOB GABBR2 ENDOV CDC27 ZNRF2 POLR2J2 SERF2 CAMSAP1 LYRM7 BRD3 RBMS1 NDUFAF4 NEFM MYO18A SURF1 FAM153A TIAM1 RECQL WARS2 TUBB4B HSD17B1 C1orf115 KANSL1 ELP2 RIMS2 MXI1 MAGI1 FRYL ZNF783 ZNF248 SLC44A1 VIPR1 C19orf12 WASHC2A SORT1 RPL36AL NDST1 AEBP2 ORC6 FAXC C2orf72 DENND5B MRAS PCDHA3 TGOLN2 SYT15 C11orf71 SMURF1 CAP1 GYPB DNAJA1 CNR1 AGPAT4 PTEN CCDC146 KCNH7 RANBP3 AVL9 DHDDS SARS1 CYCS PAFAH1B2 PSIP1 ZC3H6 TMEM144 SOBP KCNIP2 FUT1 FAM135A MRPL47 TMEM248 YARS2 RGPD8 SNN ZNF44 KANSL2 POLR2E ACADSB OXR1 ERVK3-1 STAT4 RPRD1A ELFN2 UBXN7 CAMK2B WDR17 HERC1 G3BP1 DCLK1 CYFIP2 SYNC ZNF789 MRPS16 SHISA9 ESR2 ZBTB47 PPP2R2B PMS2 APPBP2 GATAD2B BBS2 MRPL48 DCUN1D3 ZNF585B RAB11FIP4 UPF3A DMXL1 TMEM45A TRIM2 PLD5 FSTL4 TCF4 CEP350 WNK2 LZIC AIDA SLC4A4 GOLGA7B KLHL24 AAK1 SEPTIN8 TBC1D5 FLOT2 DGCR2 PGAP1 FOXP1 PLXNB2 KCTD12 STAU2 ADGRA1 SDCCAG8 UPK3B EFNB3 UBE2D3 RBM23 PBX1 UBE2K ARB2A MAPK8IP1 FAHD2B CRTC1 PURB TK2 UBC NPEPPS CASKIN1 FLCN ZNF254 CCDC137 SH3D19 SEZ6L2 CADPS2 SLC9A4 C8orf33 SNTB2 OAZ3 CHKA IGIP SMG1 MEF2C CCDC92 DTNA MXD1 DSCAM GTF2A1 GID8 NOS1AP TMEM183A SYT11 LIMCH1 CNPPD1 PKNOX1 SLC1A3 ANKRD17 TMED10 SEL1L ADAM22 RANBP9 EMSY KIAA0513 PPP4R2 POLR2J PRUNE2 DAZAP1 VHL KIF1B RAB31 RPS3A NSUN5 MAPRE1 RAB10 PLGLB1 TENM3 NPTXR NPIPB13 PCYT2 HAS3 GBP5 SCG3 PHRF1 ACTR1A UNC5A THY1 DBNL ZNF121 NPIPA5 ABHD2 PCSK2 CLN8 RNF146 FOXG1 CERS4 KIF21B NUP98 GABRB3 NEU3 KCNQ2 RYR2 ZNF506 PHTF1 MFN1 IQSEC3 PNMA2 JCAD LRRTM3 ULK3 GLCE RNF157 WDR33 RANGAP1 DARS1 NRAS RNF103-CHMP3 EMB C5orf63 PDE8B MYORG SH3GLB2 UNC45B IST1 ADGRL2 CERS6 LIFR PARP11 CTNNA3 APC2 PSMA2 BOD1L1 FBXO7 PLEC C19orf25 COG3 STRBP SNX1 CAND1 SHANK2 HDAC5 VKORC1L1 LUC7L2 PHF14 MAD2L1 ZMYM4 EVI5 VOPP1 TLCD4-RWDD3 DGKI ASPA NCOA6 ZNF266 TMEM120A WDR7 MICOS10 EIF4E2 NBR1 ADAM23 CNBP HOMER1 POC1B NEDD4L POU6F1 SIRPA CYLD CXADR EEF2K PNISR MAP3K10 MDGA2 NNT SMAD2 GABBR1 ZDHHC11 OSTC SMARCA4 SORBS1 UBLCP1 APOL1 HECW1 PHF21A ATG16L1 ARL5B CTNNAL1 EEF1AKMT2 KCTD9 NSD2 SPATA31G1 PPP3CA ZNF219 ZBTB44 MAPK10 ZNF639 FRG1 THAP12 SERINC4 LUZP2 ARL2BP TTC21B RING1 ADAM11 FRMD4A TMEM59 MATR3 DNAJC6 MARK3 ILK PI4K2B HERC2 ZFAND1 MIMS2 OTUD4 ETF1 ZNF470 DDX17 TRMT9B RPL37 PDXDC1 ZNF83 GUCY1A2 ANK2 IPO7 ZNF721 DIP2B COMMD4 HDGF UTP18 DOCK1 PDCL DGCR6 SDHAF4 CTNNB1 ZNF329 MAPT FBXL17 SARM1 PKM C12orf76 DENND4A NIPA1 TCAF1 CHURC1-FNTB TMEM181 SLC30A4 ICMT STARD5 VWA5B2 APOL4 GPM6A FRMD5 CUL7 SZT2 GCFC2 HRH3 ZNF737 ARL6IP4 GPC1 CHPT1 HIRIP3 OSBPL8 NSRP1 ANKRD30BL LPIN1 KLK6 ZNF141 ZNF736 ATP5MC1 ACTB RBM7 SSX2IP MIGA1 ZNF611 PHACTR1 C2CD3 CNOT6L TRIM61 MYO6 ST3GAL1 CPEB3 NUTM2D GIGYF2 AMER2 CPD MFSD11 SMAD9 ETNK1 GRM2 CALM2 AP3S1 UNC79 SAV1 CCDC66 UPK3BL1 GALNT1 UBE2V1 PRICKLE2 TMCC1 NASP LNPK JARID2 BBOF1 ANKRD6 HDDC2 CES2 NPIPA7 GLS MTA3 PDE8A SCFD1 PCDHA6 CAND2 ATP2B1 PRR36 ATM UFD1 PCMTD2 RGPD5 GDF11 TIMM13 RBFOX1 SLC1A2 BRD9 ZNF84 HSPA2 PPWD1 MINK1 CHTF8 DDI2 BLOC1S6 PEA15 SMAP2 PA2G4 PEX6 MTPAP YAF2 ST3GAL6 IRF2BPL EIF5 HNRNPU RPS15 EGR3 NUP50 NPTX1 ARHGAP21 GABRA4 SENP6 CTNNA2 SEC31A ARF6 C1orf226 CFAP54 ZNF529 GALNT13 PSMA3 SCD KCNT1 ABHD14A-ACY1 NCR3LG1 RPL24 IFT122 ARL17B KAT2A TMEM38A MTX1 NCALD BTF3L4 PTPN18 ZNF584 MZT1 DONSON SND1 RAMAC ARL10 SAMM50 UBE2M SACS PTGR1 SNX22 ABHD14B VEZF1 RFTN1 HMGN2 APP CNIH3 TATDN2 PIP4K2C GPR37 ANO5 TBK1 WASHC2C PGPEP1 RABGEF1 MAP1B USP46 ZNF709 EML6 TOMM20 KHDC1 GLDN RSL1D1 IL4I1 DPH7 MICAL3 KCNMA1 SSBP4 PTMA PARP8 IFTAP PHC1 CDH2 PRXL2A NR2C2 CKS1B TMEFF2 SEPTIN4 NAV1 ITGB6 FAABTP ZNF773 GPI POLR1A KSR1 CSNK2A2 DUSP7 TMEM135 EPB41L2 RABL2B MDH2 ZNF689 CNTNAP2 ODF2L CSRNP3 VPS53 CNTN2 RNF4 NAB2 AP1B1 TRMT5 CASP8AP2 GFOD1 TMEM33 SYNJ2BP-COX16 NECTIN1 AACS ETFA ARL4A AJM1 TSPOAP1 MRFAP1L2 CSNK2A1 HGSNAT NRXN1 INF2 CHD2 TSPYL1 DNAJB14 AMT HMGCS1 MICB MRNIP MTDH DCAF8 HYCC2 SLC8A1 PCDHA8 LRRC7 CAMTA1 CDR2 C22orf39 FAM193B RMND5A MKLN1 M6PR FBXL2 SLC35A5 PPIE ZNF440 SLC45A4 MYO1D TLDC2 SPECC1 USP6 FLRT2 CTDSPL NALF1 KRTAP5-2 EPN2 TSPAN31 RAB21 SLC25A29 ADGRL1 SV2B ASPHD2 HPCAL4 RPL26 MAP3K7 INTS4 ZNF718 KCTD18 HDGFL3 STRAP FNBP1 CMSS1 FBXO21 ZNF443 PHC3 FAM13B NFE2L3 MCFD2 TRUB2 CHTOP PGAM5 TBCEL ZFP36L1 PSAP TMX4 BMP8B ZNF148 DLGAP1 STMN3 PTPRT AMD1 UBR4 CDH10 HECTD2 GALNT18 GSR GOLGA8B LARP4B OPCML FBXO11 RAB3GAP2 ACTN2 POFUT3 PCCB ANKRD26 ARL6IP5 PPP1R12A H2AZ2 CLP1 ANKRD65 SPATA22 STRN CDC26 VPS13B PCLO TVP23C-CDRT4 NFIB NBPF3 FGF14 RALGAPA1 EPM2AIP1 LYRM2 CDH12 NPIPA1 ACADS WNT5B PABPC4 COPA PTPN11 SOS1 RBM15 PCDHA5 ATPSCKMT NUP153 SMG5 SUN1 UBE2D2 NUP62 CCNK CSNK1G3 SIDT1 DMGDH KCNA1 LRRC37A3 HIPK3 CHFR DDX19A TMEM245 ARMC8 FMC1-LUC7L2 TXNRD1 NFAT5 SBNO1 UBQLN1 ANXA7 CTNND2 GOSR1 SENP7 GOLM1 MED15 YWHAZ ZNF746 STX18 TRIB2 ABCB9 SAMHD1 CELF2 ANKRD10 BAZ2B SIK3 CDHR2 DRC2 AKT3 HLA-E GOLGA2 ERI2 EEF1D H2BC4 CCDC144A STIM2 NDRG2 SEMA5A SLC39A7 THRB C1orf146 ATG7 PHYHIPL CCDC85A KIAA1143 LMTK3 VPS13A XAF1 FSD1L EIF2B5 FAN1 CTTN PPM1F PSMB2 LDLRAD4 GATD3 RNF213 BMPR2 RGPD1 MARCHF6 BTBD9 PINK1 GSE1 PLEKHG1 SSR3 CNTNAP3 NREP CCNI2 TOM1L1 INO80E FBRSL1 PCDHA10 CLASP2 SLC30A7 SF3A3 NUDT3 TXNL4B USP4 SEPHS1 PDPR PRKRIP1 DCUN1D1 GNPNAT1 NDUFB5 ZNF587 B4GALT2 TRIM69 TPPP2 MXRA7 R3HDM1 ZNF875 PPP1R12B EIF4EBP2 PDPK1 HEXIM1 DNM1L CTNNBIP1 ARFGEF3 ARPP21 CDK11B SPPL3 BCAT1 ZNF704 RBSN GSK3B VSNL1 ECHDC2 SGO2 PLCB1 HSD17B12 BCL2L2-PABPN1 ACSL6 ATE1 SMPD4 COMT YWHAE TRAK2 ADARB2 CYP46A1 FMNL2 ATP6V0A1 ZNF483 PAICS CEBPZOS TRA2A SELENOH HNRNPUL1 STOX2 STAMBPL1 CADM3 FAM167A ASH1L SNRPN KLF6 ZNF655 PPIA PCDH9 ZNF439 CAB39L GRK3 ITPKA LONP2 ZNF785 DLG2 PDIA3 THAP4 KLHDC2 PRPF19 NLGN2 TMEM106B SNX5 SMARCA5 RXRB BACH1 GTF2H2C CRCP FASTK KPNA3 CKAP5 SYCE1L ARHGEF12 HES1 TMX2 PUM1 TMEM178A IFT88 NPIPA8 ZCCHC7 SLC35E2B PIK3CB PCM1 SH3TC2 ZNF22 WASL KIDINS220 FARP1 RETSAT PSPN DAPK3 GRM7 ZNF780A CBLN2 ANXA11 NPIPB4 MAP4K5 TMEM50B SUMO1 SLC25A27 RBM48 RAPGEFL1 EIF4E3 ZNF280D XPO1 POMT1 GFPT1 CHRNA7 NIPSNAP1 DNAJC16 PEG3 ZMAT3 FTO COPS2 ETFB CAMK2G ACBD7 C5orf22 CADM2 PAK2 PCDHA1 SRSF6 DNAJA2 NPIPB11 PCNP PPP1R42 DCP2 PRNP CALM1 HIPK2 ARNT2 SIMC1 TTLL7 HSD3B1 SDHA GSN ZNF92 C1QL1 PREP ADCYAP1R1 AAMDC WIPF3 FRRS1L ARMC10 NDUFC2 GDI2 HERPUD2 CCPG1 AGAP9 TRABD2A APPL2 PEDS1-UBE2V1 PUM3 GRIN2A ZBTB11 NYAP1 TCEA1 TRIO DNM1 RPS20 RAB6B ACOT2 ASCC3 CPSF6 STK4 NECAP1 RSRC1 CCDC24 RGPD3 ARHGAP32 CFAP126 MRPS22 XRN1 CTNND1 NFIX CACNG8 DCUN1D2 RBMXL1 PSD3 IGSF10 SFR1 IARS1 CKMT1B C1QTNF3 KLHL21 SIL1 SGIP1 PCDHA7 HERC4 NCOA1 MORC3 IRS2 CEP78 CNNM1 PHF24 SESTD1 CERK RASA1 RCBTB1 NEDD4 IL17D AGFG1 KBTBD6 NBPF1 MAP6 ACOT11 GYG1 GABRB2 TMSB10 TF ZMIZ2 CACNA1A TBCCD1 TPI1 CRYZ NCSTN COA8 UBXN6 DIRAS2 ENSA EIF2S1 BRWD1 SRGAP2B SATB1 SPEN IFT70B MBTD1 ARMH4 CARNS1 GRK4 TCFL5 VPS13C HCN2 AFTPH TXNDC12 CCNT1 HLA-F ZNG1E TENT2 KDM4C RAB14 BRI3 WIPF2 ABCF1 ATP5F1A LRRC41 CLCC1 MRPS10 SRCAP HADHB CTBP2 PLEKHA2 MCF2L MYT1L PIGH HMGA1 STRC CHRM3 SPIRE1 ARHGEF11 RIF1 OGA ZNF33A ABHD17A ZNF91 GRIA4 FZD3 GCAT CEBPZ NDUFA10 TSGA10 C3orf62 MLLT3 KCNQ1 POGZ OPN3 BPTF PHF10 KIF5A TNRC6A LRRC4C TMT1A ATP5MC3 PRKRA RNFT2 SLAIN2 HECTD1 CHMP3 ATP6V1C1 POMZP3 CDH13 ANKRD36B TUBG1 TENM4 AMACR CADM1 KATNAL1 FAM120B COX4I1 RPL15 HIRA HTT COPS5 WHAMM PEDS1 TRAPPC9 TULP4 AMFR ZNF445 USP33 ZNF37A SYT1 DSCAML1 ELAVL4 CCDC14 ATL3 RASA4 STK3 CELF1 HCRTR1 NSA2 CXCL9 ANKH CACNB4 BLTP2 CRYM KIF3B TJP1 MON1B NOVA1 ABCA5 SLC38A6 TM9SF1 CCZ1 NELL2 SRP72 LRRTM1 DUSP3 SNRNP200 CCDC126 COPG2 AHNAK2 RGPD6 PAQR3 CWC27 GRAMD1A PGAP6 NUP155 LMAN1 PDE1A ARL17A FOXO3B RRP7A SAR1A CENPK UBR5 LDHB FYN MZT2B N4BP2L2 KHDRBS3 TERF1 SNAPC3 TEAD1 TM6SF1 MYSM1 FAM163B GNG10 LRRC37B SFXN5 RCN1 MRPS25 CACNA1B DNAJC5 ZNF335 BIN1 C17orf75 ACTA2 TRPM7 OSGEPL1 CD68 LPAR1 SYS1 OSBPL1A CEP250 ARRDC4 MSANTD4 TYW1 FAT3 FMO5 NBEAL1 SLC35F5 KCTD16 ATP10B CACNA1D SMURF2 LGI1 IPPK SON WASF3 HSPA1B RTN1 TDG DEFB109B IFRD1 FBXO34 HDLBP NPC1 UBE2H MNAT1 NSG1 INPP5E GJA1 UQCRC2 LRRC37A2 TMEM132D SLC25A12 ADCYAP1 MEIS3 COQ10B ABHD14A CCSER1 ZNF592 NRCAM RFPL1 POLR2D USP12 CCNG1 TVP23B SNRNP27 RYR3 PLCL2 SARS2 ERBB4 LRP6 PEF1 FLNB OVOL2 TAGLN2 RASSF4 OXNAD1 FAM185A PTK2 TMEM170A KCNAB1 KLC4 AK4 UBE3A SORCS1 MAFG HMBOX1 STK35 GMPR2 COQ7 RPL9 GCSH NFIC GRIK1 GOLGA8A CPLANE1 CLU SERBP1 CPE MPRIP ADNP FAM107A ATP6V1A KPNB1 SESN3 ELF1 ADCY2 CISD1 DIRAS1 CNOT12 TRIM9 DOP1A ZNF417 NUS1 LHX2 NNAT DCTD ABR MED28 MAGI2 ANKRD13A ZNF207 ZNF322 CDS2 AHR RALYL CSMD1 RPP14 ANKRD18A RABL2A BDH1 PHACTR3 PLEKHA1 PZP ALMS1 RSKR STAT5A DUSP8 DCAF16 IFI6 RBM5 RNF141 STK39 UBE2E2 HSPA5 WDR6 CHMP4A TTC28 HYOU1 LRRTM4 ABCC9 FAHD2A R3HDM2 DOCK3 NIBAN3 RAPGEF5 AXDND1 CD59 HOMER2 CXXC5 ZCCHC2 SYNE2 VPS16 PIGX ZNF706 PHKG2 TACC1 ENO4 ISOC2 GOLGA8S NSUN4 XKR8 ANKAR BMP2K ZNF493 KRABD2 PAPOLA PRODH BLTP1 MTSS2 SNRPD3 COX15 FBXL14 IGF2R SLC30A6 DSEL OCIAD1 CNP AGGF1 AHNAK LOC124900286 CENPB PCDHA2 MICU1 SELENOT NRXN3 ZNF585A SCN3A ZNF106 RAPH1 CBX1 ACVR2A BLZF1 KIAA1958 KIAA2013 UFM1 ENO1 ZNF701 KCNJ3 FAM168A IPO13 DFFA MED12L RIMS3 MZT2A ACY1 MIGA2 CCDC82 STX6 NPB SH3PXD2A ESYT2 CNOT7 MCM4 PLAAT3 THBS2 DACT3 EIF4E LRP1B PVRIG SIRT7 ENDOD1 COIL LETM1 MUL1 NFIA NCAM1 YIPF4 DCAF6 PAQR6 SLC9B1 TAF1D EAF1 ADAR SCN2B TBL1XR1 UGCG ZNF324B OPA3 ANKRD36C RICTOR RBBP4 TSPAN9 UNC80 RAP1GAP2 UHRF2 DENR ISLR2 LSAMP HTD2 IFT80 FER GLUL CEND1 ITSN2 NT5DC3 DYNC2H1 TATDN3 SCLT1 FKBP3 DENND3 LCLAT1 NEGR1 RSRC2 CCDC6 QKI VPS4A RBAK KPNA1 TNPO1 MRPS30 TANC2 DESI1 NEDD8 ATG4B ALDH6A1 HIF1AN FKRP TNRC6B FMN2 GFOD2 HES4 KALRN RBBP6 IQCB1 HPS4 PCDH17 ZNF468 SORBS2 DICER1 CSNK2A3 CAMK2A NME9 TRIP12 KIF21A CACNA1E PARD6B SLC6A7 ZNF609
Column: NIHMS1534152-supplement-4.xlsx-ASE_ENSG-ba9
Caption: strong concordance in common ASE genes between regions in our data (Fig. 2a and **Supplementary Table 2**)

Paper: PMC6750256 (part 6 of 11)
